Paper: PMC12763901 (part 2 of 2)
Gene lists read by software from the paper's tables and supplementary files (Rummagene). Names were converted to human gene symbols, whatever the organism studied; row order is not kept.

Column: 13048_2025_1875_MOESM4_ESM.xlsx-Table_S7-Unnamed_2; 13048_2025_1875_MOESM4_ESM.xlsx-Table_S9-Unnamed_2
Genes (783): A2M ABCA3 ABCB6 ABCC1 ABCC5 ACADM ACADSB ACBD3 ACO1 ACSF2 ACSL1 ACSL3 ACTBL2 ACTC1 ACTG1 ACVR1 ACVR2A ADAMTS13 ADHFE1 ADIPOQ ADM AEBP2 AGER AGPAT3 AGPS AGR2 AGR3 AGT AGTR1 AGXT AHR AIFM2 AIM2 AKR1B1 AKR1C1 AKR1C2 AKR1C3 AKT1 ALDH1A1 ALDH3A2 ALDOA ALOX12 ALOX12B ALOX15 ALOX15B ALOX5 ALOXE3 ALPP ALS2 AMDHD1 AMN ANKAR ANPEP ANXA2 AP1S1 AP4S1 APOB APOE AQP3 AQP5 AQP8 ARID2 ARNT ARRDC3 ARSB ASAH2 ATF3 ATG16L1 ATG3 ATG7 ATM ATOH8 ATP13A2 ATP4A ATP6V0A2 ATP6V0D1 ATP6V1A ATP6V1G1 ATP6V1G2 ATP7B ATXN2 AXIN1 B2M BACH1 BAX BCAT2 BDH2 BGLAP BLMH BLZF1 BMAL1 BMP1 BMP2 BMP4 BMP6 BMP7 BMPR1A BMPR1B BMPR2 BNIP3 BPGM BRAF BRCA2 BRD2 BRD3 BRD7 BRDT BRIP1 BRPF1 BTBD9 BTN1A1 C19orf12 C1D C2 CACNA2D3 CAMKK2 CAPG CASP3 CAT CAV1 CBR1 CBS CCDC6 CCK CCL17 CCL2 CCND1 CCT4 CCT6A CCT8 CD163 CD44 CD63 CD82 CD86 CDC14A CDC42BPA CDH1 CDKN1A CDO1 CEBPA CEBPB CEBPG CELF2 CFL1 CFTR CHAC1 CHIT1 CHMP1A CHMP6 CIAPIN1 CIRBP CISD1 CISD3 CKB CMAS CNR2 CNTNAP4 COASY COTL1 COX15 COX4I2 CP CPEB1 CREB3 CREB3L3 CREB5 CRP CS CTNNB1 CTSB CTSD CUBN CUL1 CX3CR1 CXCL12 CXCL2 CXCR4 CYB561 CYB5R1 CYBRD1 CYC1 CYGB CYP1A2 CYP4F8 DBH DCTN1 DDHD1 DDIT4 DDR2 DECR1 DGUOK DHODH DHX9 DLD DLL1 DNAJB6 DPEP1 DPP4 DPP6 DPYSL2 DRD4 DRD5 DUOX1 DUSP1 ECH1 EDN1 EED EGFR EGLN1 EGLN2 EGR1 EHMT2 EIF2AK4 EIF4A1 EIF4G1 ELANE ELAVL1 ELN ELOVL5 ENO2 ENO3 ENPP2 EPAS1 EPO EPOR ERCC2 ERH ETV4 EWSR1 EZH2 F2 F3 FA2H FADS1 FADS2 FAH FAM120A FAR1 FAS FASLG FASN FBXL5 FBXW7 FCGRT FECH FER FGF21 FGF23 FGF6 FGGY FHOD3 FLCN FLT1 FLT3 FN1 FNDC5 FSCN1 FTH1 FTMT FURIN FXN FZD7 G6PC2 GABARAPL1 GABARAPL2 GALNT14 GAPDH GATA3 GATA4 GCLC GCNT2 GDF15 GFAP GHR GJB2 GLRX GLRX3 GLRX5 GLS2 GLUL GNAS GNB3 GOT1 GP2 GPT GPT2 GPX2 GPX4 GSTP1 GTPBP1 HADHA HAMP HBA1 HBG1 HBS1L HCAR1 HDDC3 HEPHL1 HERPUD1 HIC1 HILPDA HIRA HIRIP3 HLA-A HLA-B HLA-DRB1 HMGB1 HMGN1 HMOX1 HMOX2 HNF4A HNRNPA3 HNRNPL HP HPX HRAS HSD17B11 HSD17B13 HSF1 HSPA5 HSPA9 HSPB1 IDH1 IDH2 IFNA2 IFNG IGF2 IL10 IL1A IL1B IL6 IL6R IMMT INS INTS2 IREB2 IRF1 IRF2 IRF4 ISCU ITIH3 ITLN1 ITLN2 ITPR2 JAK2 JDP2 JUN KDM3B KDM4A KDM5A KDM6B KEAP1 KHDRBS1 KIAA1614 KIF20A KLF10 KLF14 KLF2 KLHDC3 KLHL24 KRAS KRT7 KSR2 LCN2 LDHB LDLR LGMN LIFR LIG3 LONP1 LOXL2 LPIN1 LPL LRFN5 LRPPRC LRRFIP1 LTF LUZP2 LYRM1 LYRM7 MANEAL MAP1LC3A MAP3K11 MAP3K14 MAP3K5 MAP3K7 MAP4 MAPK1 MAPK3 MAPK8 MAPK9 MAPKAP1 MB MBTPS1 MCOLN1 MDM4 MEF2C MEIS1 METTL14 MFN2 MGST1 MIB2 MICB MIF MIMS2 MLLT1 MLST8 MMD MMP13 MMP3 MMS19 MPO MPV17 MS4A15 MSC MT1G MTCH1 MTDH MTF1 MTHFR MTOR MUC1 MUC16 MYB MYCN MYH10 MYH9 MYL6B MYT1 MZF1 NAMPT NAP1L1 NARF NCF2 NCOA4 NDRG1 NDUFS7 NEDD4 NEDD4L NEDD9 NEFH NEO1 NF2 NFE2 NFE2L2 NFU1 NGB NIPA1 NLRP1 NLRP3 NLRP6 NMBR NME2 NNMT NOLC1 NOS1 NOS2 NOX3 NOX4 NOX5 NPPB NR1D1 NR1D2 NR1I2 NR4A1 NR4A3 NR5A2 NRP1 NT5DC2 NUBP1 NUBP2 NUPR1 ODC1 OPTN OSBPL9 OSTM1 OTUB1 OTUD1 OTUD3 P4HB PABPC1 PAH PANK1 PANK2 PANK3 PANK4 PANX1 PANX2 PAQR3 PARK7 PARP1 PARP11 PARP12 PARP14 PARP15 PARP16 PARP4 PARP6 PARP8 PARP9 PCBP1 PCBP2 PCBP3 PCK2 PCSK7 PDIA4 PDIA6 PDK4 PDSS2 PEBP1 PEX10 PEX2 PEX6 PFN2 PGD PHF21A PHKG2 PICALM PIEZO1 PIK3C2A PIK3CA PLA2G6 PLIN2 PLIN4 PLXNA4 PML PNPLA2 PNPLA3 POLE POLG POM121L12 PON1 PON2 POR PPARA PPARD PPARG PPARGC1B PPP1R13L PRDX1 PRDX2 PRH2 PRIM2 PRKAA2 PRKCA PRNP PROK2 PROM1 PROM2 PRPF40B PRR5 PRRX2 PRTN3 PSAT1 PSMD2 PTBP1 PTGDS PTGS2 PTH PTHLH PTK2B PTPRD PUS1 QSOX1 RARRES2 RB1 RBCK1 RBMS1 RBP1 REPIN1 RFX6 RGMA RGS4 RICTOR RIPK1 RNF31 RPL13A RPL38 RPL5 RPL7 RPL8 RPLP2 RPS27A RPS3A RPS6 RPS7 RPSA RPTOR RSL1D1 RTEL1 RTL1 RUFY1 RUNX3 RUVBL1 S100B SCD SCG2 SCGN SCP2 SDHA SENP1 SERPINA1 SERPINA3 SERPINE1 SESN2 SETD1B SETD2 SETX SF3B1 SFXN1 SFXN2 SFXN4 SHMT1 SIAH2 SIRT1 SIRT3 SIRT6 SKOR1 SLC11A1 SLC11A2 SLC17A5 SLC18A2 SLC1A4 SLC1A5 SLC22A12 SLC25A28 SLC25A37 SLC25A38 SLC2A1 SLC2A12 SLC2A14 SLC2A6 SLC2A8 SLC30A2 SLC30A9 SLC31A1 SLC33A1 SLC38A1 SLC39A1 SLC39A13 SLC39A14 SLC39A4 SLC39A8 SLC40A1 SLC48A1 SLC6A3 SLC7A11 SLC7A5 SMAD4 SMAD7 SMC3 SMG9 SMPD1 SNCA SNRPA SNRPC SNRPD1 SNRPF SNX4 SNX5 SOCS1 SOD2 SOSTDC1 SOX2 SPG11 SQSTM1 SRC SRD5A2 SREBF1 SREBF2 SRF SRI SRPRB SRSF9 SRXN1 SST ST14 STAT1 STAT3 STAT5B STEAP3 STK11 STMN1 SULT4A1 SURF1 SVEP1 TAB2 TBC1D5 TBCA TBK1 TERT TEX14 TEX264 TF TFAM TFAP2A TFAP2C TFR2 TFRC TGFB1 TGFBR1 TH THBD TLR4 TM6SF2 TMPRSS6 TNF TNFAIP3 TNFRSF10A TNFRSF1A TNFRSF1B TNFSF10 TNNC1 TNRC6A TOPBP1 TOR2A TP63 TRIB2 TRIB3 TRIM21 TRIM26 TRIM28 TRIM38 TRIM46 TRIM63 TRIM7 TRPV1 TSC1 TSC2 TTC19 TTPA TUBA1A TUBA4B TUBB4A TUBE1 TUBG1 TXNRD1 TYRO3 U2AF1 UBC UBE2D3 UBE2E3 UCHL1 UCN3 ULK1 ULK2 UNC13A UQCR10 UQCR11 UQCRB UQCRFS1 UROD USF2 USP35 USP44 USP7 VAMP1 VAPB VCP VDR VEGFA VHL VIM WIPI1 WIPI2 WNT2 WNT9A WTAP WWTR1 XBP1 XPC XRCC3 XRCC5 YAP1 YTHDC2 YTHDF1 YWHAB YWHAG YWHAZ ZEB1 ZNF217 ZNF419

Column: 13048_2025_1875_MOESM4_ESM.xlsx-Table_S8-Unnamed_1
Genes (7): BMP4 CPEB1 NR5A2 PARK7 PDIA6 PTHLH SURF1

Column: 13048_2025_1875_MOESM4_ESM.xlsx-Table_S10-Unnamed_1
Genes (6): FASLG HMOX1 IFNG TLR4 TNFSF10 YAP1

Column: 13048_2025_1875_MOESM4_ESM.xlsx-Table_S11-Table_S11_Full_SMR_analysis_results_for_cis-pQTLs_and_ovarian_dysfunction_FinnGen_discovery
Genes (202): ACADM ACADSB ADAM23 ADAMTS13 ADIPOQ ADM AFP AGER AGR2 AGT AGXT AHCY AKR1B1 ALDH1A1 ALPP AMN ANGPTL7 ANPEP ANXA2 APOE APP ARSB ASAH2 ATOX1 ATP6V1G2 AXIN1 BACH1 BGLAP BID BLMH BLVRB BMP6 BOLA2 BOLA2B BTN1A1 C19orf12 C2 CA9 CAPG CASP3 CAT CBS CCL17 CCL2 CD163 CD63 CD86 CDH1 CDKN1A CEBPB CFH CHIT1 CHMP1A CHMP6 CIAPIN1 CNTNAP4 CTSB CTSD CXCL10 CXCL12 CXCL8 DBH DECR1 DLL1 DNAJB6 DPEP1 DPP4 DPP6 EDN1 EGFR EGLN1 ELN ENO2 ENO3 ENPP2 EPO F2 F3 FABP4 FAS FASLG FGF21 FGF23 FLT3 FN1 FURIN FXN GATD3 GDF15 GFAP GHR GLRX GLRX5 GNAS GOT1 GP2 GSTP1 HLA-A HMOX1 HMOX2 HSPB1 IDO1 IFNG IL10 IL33 IL6R IL6ST IMMT ITIH3 LCN2 LDLR LGMN LIFR LONP1 LPL LRRFIP1 LUZP2 MAPK9 MB MELTF MICB MIF MMP13 MMP3 MPI MPO MUC16 NAA80 NAMPT NBN NCF2 NEO1 NFE2 NFU1 NOS1 NOS2 NPPB NRP1 P4HB PARK7 PARP1 PCBP2 PCSK7 PDIA3 PDIA4 PEBP1 PGD PLXNA4 PON1 PON2 PON3 PRDX1 PRDX2 PRDX6 PRTN3 PTGDS QSOX1 RARRES2 RBP1 REN RGMA RGMB RPA2 RRM2 RSPO3 SCG2 SCGN SCP2 SERPINA1 SERPINA3 SERPINE1 SHMT1 SIRT2 SLC16A1 SLC39A14 SMPD1 SNCA SOD1 SOD2 TAB2 TBCA TF TFRC TGFB1 THBD TLR4 TNF TNFRSF10A TNFRSF10B TNFRSF1A TNFRSF1B TNFSF10 TP53 TRIM21 TTR TXN TXNRD1 TYRO3 UROD VEGFA WNT9A YAP1

Column: 13048_2025_1875_MOESM4_ESM.xlsx-Table_S11-Unnamed_2
Genes (201): ACADM ACADSB ADAM23 ADAMTS13 ADIPOQ ADM AFP AGER AGR2 AGT AGXT AHCY AKR1B1 ALDH1A1 ALPP AMN ANGPTL7 ANPEP ANXA2 APOE APP ARSB ASAH2 ATOX1 ATP6V1G2 AXIN1 BACH1 BGLAP BID BLMH BLVRB BMP6 BOLA2 BOLA2B BTN1A1 C19orf12 C2 CA9 CAPG CASP3 CAT CBS CCL17 CCL2 CD163 CD63 CD86 CDH1 CDKN1A CEBPB CFH CHIT1 CHMP1A CHMP6 CIAPIN1 CNTNAP4 CTSB CTSD CXCL10 CXCL12 CXCL8 DBH DECR1 DLL1 DNAJB6 DPEP1 DPP4 DPP6 EDN1 EGFR EGLN1 ELN ENO2 ENO3 ENPP2 EPO F2 F3 FABP4 FAS FASLG FGF21 FGF23 FLT3 FN1 FURIN FXN GATD3 GDF15 GFAP GHR GLRX GLRX5 GNAS GOT1 GP2 GSTP1 HLA-A HMOX1 HMOX2 HSPB1 IDO1 IFNG IL10 IL33 IL6R IL6ST IMMT ITIH3 LCN2 LDLR LGMN LIFR LONP1 LPL LRRFIP1 LUZP2 MAPK9 MB MELTF MICB MIF MMP13 MMP3 MPI MPO MUC16 NAA80 NAMPT NBN NCF2 NEO1 NFE2 NFU1 NOS1 NOS2 NPPB NRP1 P4HB PARK7 PARP1 PCBP2 PCSK7 PDIA3 PDIA4 PEBP1 PGD PLXNA4 PON1 PON2 PON3 PRDX1 PRDX2 PRDX6 PRTN3 PTGDS QSOX1 RARRES2 RBP1 REN RGMA RGMB RPA2 RRM2 RSPO3 SCG2 SCGN SCP2 SERPINA1 SERPINA3 SERPINE1 SHMT1 SIRT2 SLC16A1 SLC39A14 SMPD1 SNCA SOD1 TAB2 TBCA TF TFRC TGFB1 THBD TLR4 TNF TNFRSF10A TNFRSF10B TNFRSF1A TNFRSF1B TNFSF10 TP53 TRIM21 TTR TXN TXNRD1 TYRO3 UROD VEGFA WNT9A YAP1

Column: 13048_2025_1875_MOESM4_ESM.xlsx-Table_S12-Table_S12_Full_SMR_analysis_results_for_cis-pQTLs_and_ovarian_dysfunction_in_the_GCST90079756_cohort_replication
Genes (204): ACADM ACADSB ADAM23 ADAMTS13 ADIPOQ ADM AFP AGER AGR2 AGT AGXT AHCY AKR1B1 ALDH1A1 ALPP AMN ANGPTL7 ANPEP ANXA2 APOE APP ARSB ASAH2 ATOX1 ATP6V1G2 AXIN1 BACH1 BGLAP BID BLMH BLVRB BMP6 BOLA2 BOLA2B BTN1A1 C19orf12 C2 CA9 CAPG CASP3 CAT CBS CCL17 CCL2 CD163 CD63 CD86 CDH1 CDKN1A CEBPB CFH CHIT1 CHMP1A CHMP6 CIAPIN1 CNTNAP4 CTSB CTSD CXCL10 CXCL12 CXCL8 DBH DECR1 DLL1 DNAJB6 DPEP1 DPP4 DPP6 EDN1 EGFR EGLN1 ELN ENO2 ENO3 ENPP2 EPO F2 F3 FABP4 FAS FASLG FGF21 FGF23 FLT1 FLT3 FN1 FURIN FXN GATD3 GDF15 GFAP GHR GLRX GLRX5 GNAS GOT1 GP2 GSTP1 HLA-A HMOX1 HMOX2 HSPB1 IDO1 IFNG IL10 IL33 IL6R IL6ST IMMT ITIH3 LCN2 LDLR LGMN LIFR LONP1 LPL LRRFIP1 LUZP2 MAPK9 MB MELTF MICB MIF MMP13 MMP3 MPI MPO MUC16 NAA80 NAMPT NBN NCF2 NEO1 NFE2 NFU1 NOS1 NOS2 NPPB NRP1 P4HB PARK7 PARP1 PCBP2 PCSK7 PDIA3 PDIA4 PDZK1 PEBP1 PGD PLXNA4 PON1 PON2 PON3 PRDX1 PRDX2 PRDX6 PRTN3 PTGDS QSOX1 RARRES2 RBP1 REN RGMA RGMB RPA2 RRM2 RSPO3 SCG2 SCGN SCP2 SERPINA1 SERPINA3 SERPINE1 SHMT1 SIRT2 SLC16A1 SLC39A14 SMPD1 SNCA SOD1 SOD2 TAB2 TBCA TF TFRC TGFB1 THBD TLR4 TNF TNFRSF10A TNFRSF10B TNFRSF1A TNFRSF1B TNFSF10 TP53 TRIM21 TTR TXN TXNRD1 TYRO3 UROD VEGFA WNT9A YAP1

Column: 13048_2025_1875_MOESM4_ESM.xlsx-Table_S12-Unnamed_2
Genes (203): ACADM ACADSB ADAM23 ADAMTS13 ADIPOQ ADM AFP AGER AGR2 AGT AGXT AHCY AKR1B1 ALDH1A1 ALPP AMN ANGPTL7 ANPEP ANXA2 APOE APP ARSB ASAH2 ATOX1 ATP6V1G2 AXIN1 BACH1 BGLAP BID BLMH BLVRB BMP6 BOLA2 BOLA2B BTN1A1 C19orf12 C2 CA9 CAPG CASP3 CAT CBS CCL17 CCL2 CD163 CD63 CD86 CDH1 CDKN1A CEBPB CFH CHIT1 CHMP1A CHMP6 CIAPIN1 CNTNAP4 CTSB CTSD CXCL10 CXCL12 CXCL8 DBH DECR1 DLL1 DNAJB6 DPEP1 DPP4 DPP6 EDN1 EGFR EGLN1 ELN ENO2 ENO3 ENPP2 EPO F2 F3 FABP4 FAS FASLG FGF21 FGF23 FLT1 FLT3 FN1 FURIN FXN GATD3 GDF15 GFAP GHR GLRX GLRX5 GNAS GOT1 GP2 GSTP1 HLA-A HMOX1 HMOX2 HSPB1 IDO1 IFNG IL10 IL33 IL6R IL6ST IMMT ITIH3 LCN2 LDLR LGMN LIFR LONP1 LPL LRRFIP1 LUZP2 MAPK9 MB MELTF MICB MIF MMP13 MMP3 MPI MPO MUC16 NAA80 NAMPT NBN NCF2 NEO1 NFE2 NFU1 NOS1 NOS2 NPPB NRP1 P4HB PARK7 PARP1 PCBP2 PCSK7 PDIA3 PDIA4 PDZK1 PEBP1 PGD PLXNA4 PON1 PON2 PON3 PRDX1 PRDX2 PRDX6 PRTN3 PTGDS QSOX1 RARRES2 RBP1 REN RGMA RGMB RPA2 RRM2 RSPO3 SCG2 SCGN SCP2 SERPINA1 SERPINA3 SERPINE1 SHMT1 SIRT2 SLC16A1 SLC39A14 SMPD1 SNCA SOD1 TAB2 TBCA TF TFRC TGFB1 THBD TLR4 TNF TNFRSF10A TNFRSF10B TNFRSF1A TNFRSF1B TNFSF10 TP53 TRIM21 TTR TXN TXNRD1 TYRO3 UROD VEGFA WNT9A YAP1

Column: 13048_2025_1875_MOESM4_ESM.xlsx-Table_S13-Unnamed_2; 13048_2025_1875_MOESM4_ESM.xlsx-Table_S13-Unnamed_5
Genes (668): A2M ABCA3 ABCB6 ABCC1 ABCC5 ACADM ACADSB ACBD3 ACO1 ACSF2 ACSL1 ACSL3 ACTG1 ACVR1 ACVR2A ADAMTS13 ADHFE1 ADM AEBP2 AGER AGPAT3 AGPS AHR AIFM2 AIM2 AKR1B1 AKR1C1 AKR1C2 AKR1C3 AKT1 ALDH1A1 ALDH3A2 ALDOA ALOX12 ALOX12B ALOX15 ALOX15B ALOX5 ALOXE3 ALS2 AMDHD1 AMN ANKAR ANPEP ANXA2 AP1S1 AP4S1 APOE AQP3 ARID2 ARRDC3 ARSB ATF3 ATG16L1 ATG7 ATOH8 ATP13A2 ATP6V0A2 ATP6V0D1 ATP6V1A ATP6V1G1 ATP6V1G2 ATP7B ATXN2 AXIN1 B2M BACH1 BAX BCAT2 BDH2 BGLAP BLMH BLZF1 BMAL1 BMP1 BMP2 BMP4 BMP6 BMPR1A BMPR2 BNIP3 BPGM BRAF BRCA2 BRD2 BRD3 BRD7 BRIP1 BRPF1 BTBD9 BTN1A1 C19orf12 C1D C2 CACNA2D3 CAMKK2 CAPG CASP3 CAT CAV1 CBR1 CBS CCDC6 CCL2 CCND1 CCT4 CCT6A CCT8 CD163 CD44 CD63 CD82 CD86 CDC14A CDC42BPA CDH1 CDKN1A CDO1 CEBPA CEBPB CEBPG CELF2 CFL1 CHAC1 CHIT1 CHMP1A CHMP6 CIAPIN1 CIRBP CISD1 CISD3 CKB CMAS CNR2 COASY COTL1 COX15 CP CREB3 CREB3L3 CREB5 CS CTNNB1 CTSB CTSD CUBN CUL1 CX3CR1 CXCL2 CXCR4 CYB561 CYB5R1 CYBRD1 CYC1 CYGB DBH DCTN1 DDHD1 DDIT4 DECR1 DGUOK DHODH DHX9 DLD DLL1 DNAJB6 DPP4 DPYSL2 DRD4 DUOX1 DUSP1 ECH1 EDN1 EED EGLN1 EGLN2 EGR1 EHMT2 EIF2AK4 EIF4A1 EIF4G1 ELANE ELAVL1 ELOVL5 ENO2 ENO3 ENPP2 EPAS1 EPOR ERCC2 ERH ETV4 EWSR1 EZH2 FA2H FADS1 FADS2 FAH FAM120A FAR1 FAS FASLG FASN FBXL5 FBXW7 FCGRT FECH FER FGGY FHOD3 FLCN FLT1 FLT3 FN1 FNDC5 FSCN1 FTH1 FURIN FXN FZD7 GABARAPL1 GABARAPL2 GALNT14 GAPDH GATA3 GCLC GCNT2 GDF15 GFAP GLRX GLRX3 GLRX5 GLS2 GLUL GNAS GNB3 GPT GPT2 GPX2 GPX4 GSTP1 GTPBP1 HADHA HBA1 HBG1 HBS1L HCAR1 HDDC3 HERPUD1 HIC1 HILPDA HIRA HIRIP3 HLA-A HLA-B HLA-DRB1 HMGB1 HMGN1 HMOX1 HMOX2 HNRNPA3 HNRNPL HP HPX HRAS HSD17B11 HSD17B13 HSF1 HSPA5 HSPA9 HSPB1 IDH1 IDH2 IFNG IGF2 IL10 IL1B IL6 IL6R IMMT INTS2 IREB2 IRF1 IRF2 IRF4 ISCU ITIH3 ITLN1 ITLN2 ITPR2 JAK2 JDP2 JUN KDM3B KDM4A KDM5A KDM6B KEAP1 KHDRBS1 KIAA1614 KIF20A KLF10 KLF2 KLHDC3 KLHL24 KRAS KRT7 LCN2 LDHB LDLR LGMN LIG3 LONP1 LOXL2 LPIN1 LPL LRPPRC LRRFIP1 LTF LYRM1 LYRM7 MANEAL MAP1LC3A MAP3K11 MAP3K14 MAP3K5 MAP3K7 MAP4 MAPK1 MAPK3 MAPK8 MAPK9 MAPKAP1 MBTPS1 MCOLN1 MDM4 MEF2C MEIS1 METTL14 MFN2 MGST1 MIB2 MICB MIF MIMS2 MLLT1 MLST8 MMD MMS19 MPO MPV17 MSC MTCH1 MTDH MTF1 MTHFR MTOR MUC1 MUC16 MYB MYCN MYH10 MYH9 MYL6B MZF1 NAMPT NAP1L1 NARF NCF2 NCOA4 NDRG1 NDUFS7 NEDD4 NEDD4L NEDD9 NEFH NEO1 NF2 NFE2 NFE2L2 NFU1 NIPA1 NLRP1 NLRP3 NLRP6 NOLC1 NOS2 NR1D1 NR1D2 NR1I2 NR4A1 NR4A3 NRP1 NT5DC2 NUBP1 NUBP2 NUPR1 ODC1 OPTN OSBPL9 OSTM1 OTUB1 OTUD1 OTUD3 P4HB PABPC1 PANK1 PANK2 PANK3 PANK4 PANX1 PANX2 PAQR3 PARK7 PARP1 PARP11 PARP12 PARP14 PARP15 PARP16 PARP4 PARP6 PARP8 PARP9 PCBP1 PCBP2 PCBP3 PCK2 PCSK7 PDIA4 PDIA6 PDK4 PDSS2 PDZK1 PEBP1 PEX10 PEX2 PEX6 PFN2 PGD PHF21A PHKG2 PICALM PIEZO1 PIK3C2A PIK3CA PLA2G6 PLIN2 PLIN4 PLXNA4 PML PNPLA2 POLE POLG PON2 POR PPARA PPARD PPARG PPARGC1B PPP1R13L PRDX1 PRDX2 PRIM2 PRKCA PRNP PROK2 PROM1 PROM2 PRPF40B PRR5 PRTN3 PSAT1 PSMD2 PTBP1 PTGDS PTGS2 PTK2B PUS1 QSOX1 RARRES2 RB1 RBCK1 RBMS1 REPIN1 RGMA RICTOR RIPK1 RNF31 RPL13A RPL38 RPL5 RPL7 RPL8 RPS27A RPS3A RPS6 RPS7 RPSA RPTOR RSL1D1 RTEL1 RUFY1 RUNX3 RUVBL1 S100B SCD SCP2 SDHA SENP1 SERPINA1 SERPINE1 SESN2 SETD1B SETD2 SETX SF3B1 SFXN1 SFXN2 SFXN4 SHMT1 SIAH2 SIRT1 SIRT3 SIRT6 SKOR1 SLC11A1 SLC11A2 SLC17A5 SLC18A2 SLC1A4 SLC1A5 SLC25A28 SLC25A37 SLC25A38 SLC2A1 SLC2A12 SLC2A14 SLC2A6 SLC2A8 SLC30A9 SLC31A1 SLC33A1 SLC38A1 SLC39A1 SLC39A13 SLC39A14 SLC39A4 SLC39A8 SLC40A1 SLC48A1 SLC7A11 SLC7A5 SMAD4 SMAD7 SMC3 SMG9 SMPD1 SNCA SNRPA SNRPC SNRPD1 SNRPF SNX4 SNX5 SOCS1 SOD2 SPG11 SQSTM1 SRC SREBF1 SREBF2 SRF SRI SRPRB SRSF9 ST14 STAT1 STAT3 STAT5B STEAP3 STK11 STMN1 SURF1 TAB2 TBC1D5 TBCA TBK1 TERT TEX14 TEX264 TF TFAM TFR2 TFRC TGFB1 TGFBR1 THBD TLR4 TMPRSS6 TNF TNFAIP3 TNFRSF10A TNFRSF1A TNFRSF1B TNFSF10 TNNC1 TNRC6A TOPBP1 TOR2A TP63 TRIB2 TRIB3 TRIM21 TRIM26 TRIM28 TRIM38 TRIM46 TRIM7 TRPV1 TSC1 TSC2 TTC19 TUBA1A TUBA4B TUBB4A TUBE1 TUBG1 TXNRD1 TYRO3 U2AF1 UBC UBE2D3 UBE2E3 UCHL1 ULK1 ULK2 UQCR10 UQCR11 UQCRB UQCRFS1 UROD USF2 USP35 USP44 USP7 VAMP1 VAPB VDR VEGFA VHL VIM WIPI1 WIPI2 WNT9A WTAP WWTR1 XBP1 XPC XRCC3 XRCC5 YTHDC2 YTHDF1 YWHAB YWHAZ ZEB1 ZNF217 ZNF419

Column: 13048_2025_1875_MOESM4_ESM.xlsx-Table_S13-Unnamed_4
Genes (665): A2M ABCA3 ABCB6 ABCC1 ABCC5 ACADM ACADSB ACBD3 ACO1 ACSF2 ACSL1 ACSL3 ACTG1 ACVR1 ACVR2A ADAMTS13 ADHFE1 ADM AEBP2 AGER AGPAT3 AGPS AHR AIFM2 AIM2 AKR1B1 AKR1C1 AKR1C2 AKR1C3 AKT1 ALDH1A1 ALDH3A2 ALDOA ALOX12 ALOX12B ALOX15 ALOX15B ALOX5 ALOXE3 ALS2 AMDHD1 AMN ANKAR ANPEP ANXA2 AP1S1 AP4S1 APOE AQP3 ARID2 ARRDC3 ARSB ATF3 ATG16L1 ATG7 ATOH8 ATP13A2 ATP6V0A2 ATP6V0D1 ATP6V1A ATP6V1G1 ATP6V1G2 ATP7B ATXN2 AXIN1 B2M BACH1 BAX BCAT2 BDH2 BGLAP BLMH BLZF1 BMAL1 BMP1 BMP2 BMP4 BMP6 BMPR1A BMPR2 BNIP3 BPGM BRAF BRCA2 BRD2 BRD3 BRD7 BRIP1 BRPF1 BTBD9 BTN1A1 C19orf12 C1D C2 CACNA2D3 CAMKK2 CAPG CASP3 CAT CAV1 CBR1 CBS CCDC6 CCL2 CCND1 CCT4 CCT6A CCT8 CD163 CD44 CD63 CD82 CD86 CDC14A CDC42BPA CDH1 CDKN1A CDO1 CEBPA CEBPB CEBPG CELF2 CFL1 CHAC1 CHIT1 CHMP1A CHMP6 CIAPIN1 CIRBP CISD1 CKB CMAS CNR2 COASY COTL1 COX15 CP CREB3 CREB3L3 CREB5 CS CTNNB1 CTSB CTSD CUBN CUL1 CX3CR1 CXCL2 CXCR4 CYB561 CYB5R1 CYBRD1 CYC1 CYGB DBH DCTN1 DDHD1 DDIT4 DECR1 DGUOK DHODH DHX9 DLD DLL1 DNAJB6 DPP4 DPYSL2 DRD4 DUOX1 DUSP1 ECH1 EDN1 EED EGLN1 EGLN2 EGR1 EHMT2 EIF2AK4 EIF4A1 EIF4G1 ELANE ELAVL1 ELOVL5 ENO2 ENO3 ENPP2 EPAS1 EPOR ERCC2 ERH ETV4 EWSR1 EZH2 FA2H FADS1 FADS2 FAH FAM120A FAR1 FAS FASLG FASN FBXL5 FBXW7 FCGRT FECH FER FGGY FHOD3 FLCN FLT1 FLT3 FN1 FNDC5 FSCN1 FTH1 FURIN FXN FZD7 GABARAPL1 GABARAPL2 GALNT14 GAPDH GATA3 GCLC GCNT2 GDF15 GFAP GLRX GLRX3 GLRX5 GLS2 GLUL GNAS GNB3 GPT GPT2 GPX2 GPX4 GSTP1 GTPBP1 HADHA HBA1 HBG1 HBS1L HCAR1 HDDC3 HERPUD1 HIC1 HILPDA HIRA HIRIP3 HLA-A HLA-B HLA-DRB1 HMGB1 HMGN1 HMOX1 HMOX2 HNRNPA3 HNRNPL HP HPX HRAS HSD17B11 HSD17B13 HSF1 HSPA5 HSPA9 HSPB1 IDH1 IDH2 IFNG IGF2 IL10 IL1B IL6 IL6R IMMT INTS2 IREB2 IRF1 IRF2 IRF4 ISCU ITIH3 ITLN1 ITLN2 ITPR2 JAK2 JDP2 JUN KDM3B KDM4A KDM5A KDM6B KEAP1 KHDRBS1 KIAA1614 KIF20A KLF10 KLF2 KLHDC3 KLHL24 KRAS KRT7 LCN2 LDHB LDLR LGMN LIG3 LONP1 LOXL2 LPIN1 LPL LRPPRC LRRFIP1 LTF LYRM1 LYRM7 MANEAL MAP1LC3A MAP3K11 MAP3K14 MAP3K5 MAP3K7 MAP4 MAPK1 MAPK3 MAPK8 MAPK9 MAPKAP1 MBTPS1 MCOLN1 MDM4 MEF2C MEIS1 METTL14 MFN2 MGST1 MIB2 MICB MIF MIMS2 MLLT1 MLST8 MMD MMS19 MPO MPV17 MSC MTCH1 MTDH MTF1 MTHFR MTOR MUC1 MUC16 MYB MYCN MYH10 MYH9 MYL6B MZF1 NAMPT NAP1L1 NARF NCF2 NDRG1 NDUFS7 NEDD4 NEDD4L NEDD9 NEFH NEO1 NF2 NFE2 NFE2L2 NFU1 NIPA1 NLRP1 NLRP3 NLRP6 NOLC1 NOS2 NR1D1 NR1D2 NR1I2 NR4A1 NR4A3 NRP1 NT5DC2 NUBP1 NUBP2 NUPR1 ODC1 OPTN OSBPL9 OSTM1 OTUB1 OTUD1 OTUD3 P4HB PABPC1 PANK1 PANK2 PANK3 PANK4 PANX1 PANX2 PAQR3 PARK7 PARP1 PARP11 PARP12 PARP14 PARP15 PARP16 PARP4 PARP6 PARP8 PARP9 PCBP1 PCBP2 PCBP3 PCK2 PCSK7 PDIA4 PDIA6 PDK4 PDSS2 PDZK1 PEBP1 PEX10 PEX2 PEX6 PFN2 PGD PHF21A PHKG2 PICALM PIEZO1 PIK3C2A PIK3CA PLA2G6 PLIN2 PLIN4 PLXNA4 PML PNPLA2 POLE POLG PON2 POR PPARA PPARD PPARG PPARGC1B PPP1R13L PRDX1 PRDX2 PRIM2 PRKCA PRNP PROK2 PROM1 PROM2 PRPF40B PRR5 PRTN3 PSAT1 PSMD2 PTBP1 PTGDS PTGS2 PTK2B PUS1 QSOX1 RARRES2 RB1 RBCK1 RBMS1 REPIN1 RGMA RICTOR RIPK1 RNF31 RPL13A RPL38 RPL5 RPL7 RPL8 RPS27A RPS3A RPS6 RPS7 RPSA RPTOR RSL1D1 RTEL1 RUFY1 RUNX3 RUVBL1 S100B SCD SCP2 SDHA SENP1 SERPINA1 SERPINE1 SESN2 SETD1B SETD2 SETX SF3B1 SFXN1 SFXN2 SFXN4 SHMT1 SIAH2 SIRT1 SIRT3 SIRT6 SKOR1 SLC11A1 SLC11A2 SLC17A5 SLC18A2 SLC1A4 SLC1A5 SLC25A28 SLC25A37 SLC25A38 SLC2A1 SLC2A12 SLC2A14 SLC2A6 SLC2A8 SLC30A9 SLC31A1 SLC33A1 SLC38A1 SLC39A1 SLC39A13 SLC39A14 SLC39A4 SLC39A8 SLC40A1 SLC48A1 SLC7A11 SLC7A5 SMAD4 SMAD7 SMC3 SMG9 SMPD1 SNCA SNRPA SNRPC SNRPD1 SNRPF SNX4 SNX5 SOCS1 SPG11 SQSTM1 SRC SREBF1 SREBF2 SRF SRI SRPRB SRSF9 ST14 STAT1 STAT3 STAT5B STEAP3 STK11 STMN1 SURF1 TAB2 TBC1D5 TBCA TBK1 TERT TEX14 TEX264 TF TFAM TFR2 TFRC TGFB1 TGFBR1 THBD TLR4 TMPRSS6 TNF TNFAIP3 TNFRSF10A TNFRSF1A TNFRSF1B TNFSF10 TNNC1 TNRC6A TOPBP1 TOR2A TP63 TRIB2 TRIB3 TRIM21 TRIM26 TRIM28 TRIM38 TRIM46 TRIM7 TRPV1 TSC1 TSC2 TTC19 TUBA1A TUBA4B TUBB4A TUBE1 TUBG1 TXNRD1 TYRO3 U2AF1 UBC UBE2D3 UBE2E3 UCHL1 ULK1 ULK2 UQCR10 UQCR11 UQCRB UQCRFS1 UROD USF2 USP35 USP44 USP7 VAMP1 VAPB VDR VEGFA VHL VIM WIPI1 WIPI2 WNT9A WTAP WWTR1 XBP1 XPC XRCC3 XRCC5 YTHDC2 YTHDF1 YWHAB YWHAZ ZEB1 ZNF217 ZNF419

Column: 13048_2025_1875_MOESM4_ESM.xlsx-Table_S15-Table_S15_Full_SMR_analysis_results_for_GTEx_Ovary_tissue_eQTLs_and_ovarian_dysfunction; 13048_2025_1875_MOESM4_ESM.xlsx-Table_S15-Unnamed_2
Genes (77): ABHD12 ADAMTS13 AGER AKR1C3 APOE ASAH2 ASNS ATG7 ATP6V1G2 ATP7B BDH2 BMPR1A BRIP1 CAT CBS CCT3 CCT8 CDC14A CDCA3 CDO1 CYBRD1 DHODH FCGRT FLCN G6PC2 GNB3 GPX4 GSTZ1 HELLS HEPHL1 HLA-A HSD17B11 HSD17B13 IDH2 LIG3 LONP1 LPIN1 LRPPRC MAP3K11 MICB MIF MLST8 MS4A15 NARF NLRP1 NOS2 PCBP3 PEX6 PON1 PSMD2 REN RPA2 RPL8 RPS13 RPSA RUFY1 SFXN4 SHMT1 SKOR1 SLC6A3 SNRPD2 SP1 SURF1 TEX14 TH TRIB3 TXN UCHL1 UROD VAMP1 VAPA VAPB XRCC1 XRCC3 YTHDC2 ZNF217 ZNF419

Column: 13048_2025_1875_MOESM4_ESM.xlsx-Table_S16-Table_S16_The_detailed_interaction_information_among_the_key_targets_associated_with_ovary_dysfunction
Genes (71): AGR3 AHR ALDH3A2 ATF3 BMP4 BMP7 CAMKK2 CCK CCL2 CD82 CD86 CDKN1A COX4I2 CTNNB1 CUL1 DPP4 EHMT2 ELOVL5 EZH2 FASLG FASN FGF23 FLT1 FSCN1 FURIN GLRX3 GSTP1 HMOX1 IFNG IL1A IRF1 KRAS LRRFIP1 MIB2 MICB MYB NCF2 NME2 NR5A2 PARK7 PARP16 PDIA6 PEX10 PIK3CA PML POLE PPARG PRKCA PTHLH RB1 RPL38 RUNX3 SERPINE1 SFXN1 SLC11A1 SMAD7 SRSF9 ST14 SURF1 TERT TFAM TLR4 TNF TNFRSF1A TNFSF10 TP53 TRIB2 UQCR10 XBP1 YAP1 ZNF217

Column: 13048_2025_1875_MOESM4_ESM.xlsx-Table_S16-Unnamed_1
Genes (65): ACSL1 AGR2 ALDH3A2 ATF3 BMP7 CCK CCL2 CD86 CDKN1A COX4I2 CPEB1 CTNNB1 CUL1 DPP4 EHMT2 ELOVL5 EZH2 FASLG FASN FLT1 FSCN1 FURIN GSTP1 HMOX1 HSD17B13 IFNG IL1A IRF1 KRAS LRRFIP1 MIB2 MICB MYB NCF2 NFU1 NME2 NOS1 PARK7 PARP14 PDIA6 PIK3CA PML POLE PPARG PRKCA PTHLH RB1 RPL38 RUNX3 SERPINE1 SFXN4 SLC11A1 SMAD7 TERT TFAM TFAP2A TLR4 TNF TNFSF10 TP53 TRIM38 TXNRD1 UQCR10 YAP1 ZNF217
